Paper: PMC5533759 (part 2 of 2)
Gene lists read by software from the paper's tables and supplementary files (Rummagene). Names were converted to human gene symbols, whatever the organism studied; row order is not kept.

Column: 41598_2017_7161_MOESM8_ESM.xls-Table_S7B-Table_S7B_Glucocorticoid_target_genes_involved_in_proliferation_cell_cycle_and_mitosis_according_to_NURSA_database
Caption: cell proliferation, mitosis or cell cycle, and established a list of 1188 genes (Table **S7A**)  Supplementary Table S7
Genes (23): TGFB1, TNFRSF25, CXCL6, NR2F2, CDC20, S100A13, TRIP6, JUND, AIF1, CDK6, NCOA3, CDK5R1, MYO7A, CCND1, SSTR4, AIF1L, BTG2, MYCN, KHDRBS1, CXCL5, TNFRSF1B, CDKN1C, DSCC1

Column: 41598_2017_7161_MOESM6_ESM.xls-S5A-Unnamed_9
Caption: had 207 DEGs between NR and R; 65 were over-expressed and 142 under-expressed (Table **S5A and B**)  Supplementary Table S5
Genes (142): CYP4X1, ID3, FBLN5, RABEPK, SLC25A18, ZFP3, LGALS4, SMC4, TMEM45B, QNG1, MCM6, OTUD1, CYP4A11, AMN, EXPH5, TCF21, CGREF1, IER3, CCDC15, FOXP2, NEB, RNASE1, CHAF1B, GTSF1, MMP9, SEMA3B, H1-1, MCM7, LYRM1, KNSTRN, THOP1, RBP1, FANCA, MCM5, CLSTN2, FAM163B, COL4A3, FOLH1, ABHD6, DGAT1, VWCE, KNTC1, FAM184A, RGS7BP, ATF7IP2, FBP1, TUBG1, GINS2, SERPINA11, DEPP1, APOM, PCK1, FAM111B, SPTBN2, CDC6, RAB3D, SULT1E1, DNAJC12, RAB3B, HBA1, WDR76, CPN1, RRM1, TYMS, SULT1B1, CYP2J2, COXFA4L3, F3, CXCL12, KANK1, HELLS, FOXQ1, CLGN, DHFR, ACSL4, MCM4, PTGS2, HBB, FITM1, XRCC2, DUSP5, SIAH3, PHGDH, REP15, HAND2, ENPP3, ADGRG6, TMEM64, PGCKA1, S100A9, QSOX1, RRM2, PSAT1, TRIM55, PPDPF, LGALS3, PGLYRP2, HBD, MRAS, HBG2, LILRB5, NEDD4, C1QTNF1, SMOC2, CH25H, SH3BGRL2, PLCXD3, CENPK, CCN5, SHBG, HBE1, FANCC, OLFML3, CYP4A22, SKP2, TMEM97, C7, MXRA7, CENPU, PIK3C2G, UBE2T, ESPL1, TNFRSF11B, SLCO1B1, ERLIN1, PCNA, NEMP1, ZNF367, CCNE2, SULT1A1, H4C8, OSBPL6, DTL, HMGCS2, MUC13, LYZ, RGL1, CLDN11, ADAMTS1, ZFP1, OSGIN1, SULT2A1

Column: 41598_2017_7161_MOESM5_ESM.xls-S4A-Table_S4A_List_of_hepatic_genes_that_were_differentially_1_5_fold_up-_or_down-regulated_Genes_in_between_NR_and_R_in_Indian_cohort
Caption: were expressed but not differentially regulated between NR and R (Fig. 2B and Table **S4B**)  Supplementary Table S4
Genes (1168): SLC11A1, RRAD, SOBP, ARPC5L, KCTD14, NDN, ZNF622, COL1A1, YIPF3, PDE6G, DEFB1, TSKU, HACD4, PINK1, GAGE12J, COX14, PACSIN2, CYTH2, SLC25A47, CCDC85B, GABBR1, TOB2, PCDHB11, CD58, RAB5IF, NKX6-3, BMI1, POU2AF1, CYB5R3, CYP2A13, SURF6, CXCL1, DPP7, LMNTD2, FRS3, SAMTOR, TEX264, CFI, SYNDIG1L, DDX39A, RBAK-RBAKDN, NRGN, ARG1, INTS8, ALOX5, SMARCD2, GNG11, TMEM160, ASMTL, MIEF2, KCNK13, MRGPRG, COL5A1, RAX2, ETFA, OVCA2, VSTM2A, SENP3, KRT19, METRNL, PTOV1, C4BPA, COMMD4, INSC, ELP4, TXNRD1, CRACDL, INPP5E, ADH1A, RDH10, ARHGAP6, NABP1, CYC1, GLI4, ZIC3, PTDSS2, FCN1, MYLIP, HSD3B7, METAP1, PPM1J, CLEC11A, TNFRSF12A, ALDH16A1, BIRC5, DRAP1, CTRC, ERICH5, VCPKMT, SNX22, MPLKIP, CCNB1IP1, TTC22, SKIC2, KLHL34, SRXN1, LILRB1, IKBIP, CYP2C9, CYP2B6, GUK1, CTSL, DOCK11, COX6A2, TMUB2, SLCO4A1, GNG10, LRP10, PRKCSH, ROMO1, RNF114, RAPGEFL1, PVRIG, VNN1, NEURL1, EEF2KMT, MASP2, ALPL, COMT, REXO4, PAM16, GNG3, PPAN, BICDL2, BOK, IFI6, KIAA2013, SPSB3, CHCHD10, CFAP119, TRAPPC1, NRARP, HOATZ, GJC3, TAL2, APOC3, CPA6, SIN3B, KLHL13, C2CD4D, GGT1, MZT2A, LTBR, HAS1, MLEC, SYF2, PTGFRN, SGPP2, KCNIP2, TOMM5, LYST, GPR152, LARP6, RINT1, TSPAN6, TM4SF4, GGT6, ETAA1, C9orf72, ITGAE, GNGT1, FZD1, VARS1, LYN, EBF4, SIK1, TMEM256, TEKT2, EIF3J, DSCC1, NETO2, VDAC1, ANKRD9, VAMP7, CAMK2N1, NLRC3, TMEM215, OPN3, CPN2, ROPN1L, DAPK3, MUC6, MAPK3, RP2, MYDGF, ZFPM1, PROSER2, FANCL, SLX1B, INKA1, OTUD6B, INHBE, CHST2, TMEM179B, HSD11B1, HES1, DIPK2A, CDK5R2, PPDPF, VSIR, RARRES1, KIF20B, TM2D3, NFYA, ALPG, PCBD1, TMEM53, NMRAL1, ZNF878, CHPF, PGLS, FAM156A, HRG, ENTPD1, BCL7C, WARS2, ZNF579, SLC25A48, CDC25A, TUSC2, DPH1, RPL18A, CITED4, ICA1L, RPA3, MIF, LAT2, SDR39U1, OXCT2, POPDC3, ACY1, NT5C1B, POR, CTNS, DR1, ISG15, TRIP6, MYOM3, COX8C, IRGQ, ACBD4, SYCN, PRODH2, SAA4, TST, TMEM191B, GOT1, GATD3, RBBP7, PIPOX, LRFN3, PAICS, GLRA2, TSPAN33, TMEM204, TNK1, CDRT15L2, SACK1H, LSM4, ATP8B1, NME4, POLD4, OBI1, SACK1G, IRX3, MAP3K9, IL15RA, C12orf57, ZNF837, PRDX4, HPN, CRACD, ZNF816-ZNF321P, DCAF12L1, DDX31, RAMP1, CEP170B, RBMXL3, TRADD, RASD1, FLCN, ZNF570, GFI1, DLAT, LGALS3BP, DNAJB8, CDNF, ANO8, H2BC21, PTGS1, PPM1D, MRPL34, ROR2, RBP5, THYN1, MNX1, PUS7, CDX4, TAF6L, CARHSP1, TRNP1, GNG13, ZFYVE26, FAM151B, LOC391322, ZNHIT2, KCNH2, H2BC5, TRA, FAM43A, BAIAP2L1, UGT1A9, KRT17, MBD1, CCDC137, CD63, ATRAID, GSC2, SLC37A3, ZNF764, FOS, HDAC9, BEX2, MRPS16, MARVELD1, PLOD2, FOXI2, HBQ1, PRPF31, GBP5, GRIN3B, LZIC, GTF2F1, ST3GAL4, SERPINA4, VWC2, DAPP1, KRT83, OR5P3, CDC37, GDPGP1, TRUB2, ZNF708, RPP38, ZDHHC19, NEURL2, PTCHD4, TMX4, POU3F4, IHH, MRPS18B, USH1G, CKB, FBXL19, DECR2, NMUR1, TMEM145, CCR10, TMEM71, ZNF358, UQCC3, SYNGR4, BTN3A2, NCR2, RTL8A, SIRT6, RNF115, PDHX, GPT2, RAB9A, POMZP3, PAH, WSB2, TRIP10, DEGS1, HKDC1, PRR16, FOXJ1, SNRPB2, ABHD16B, ADAM19, DNAJC25-GNG10, F2RL3, SETDB2, SLC39A10, SOX18, PRXL2C, JUP, RNF208, PRMT6, RMI2, MFRP, ZNF395, FCGR2C, PHETA2, POP5, SERPINA6, ASPHD1, BUB3, SVBP, CUX2, GJD3, R3HCC1L, STBD1, ERCC5, NCDN, CCDC47, VSIG8, TUBA4A, FBXO2, SFXN5, TNFRSF1B, ADD3, TLR2, CLEC2B, VASH1, SUCLA2, VPS33A, HTRA2, CYTH4, REEP1, LCK, PLEKHA4, MCTP1, LRP5, H3C10, OTUD1, PPBP, VKORC1, NBL1, SNU13, MBLAC1, PI4K2B, RCVRN, SCAND1, PLEK, CYP4F3, GPR135, SQSTM1, RAB43, AOAH, FOXE3, BHLHE23, SFXN2, PRIM1, LILRB2, MSC, LOXL1, LGALS7B, SLC7A7, BHLHA9, LONP1, CYP3A5, AANAT, ZNF485, ANP32B, VASN, CAPNS1, CDKN1A, SUPT20HL1, TMEM11, FOXB2, PAN3, TMEM101, TMEM82, ACTA2, MTHFS, ZDHHC17, RB1, MBOAT7, HIP1R, TRAF2, LENG9, HBM, METTL5, ADO, SGK3, NOB1, MRPL11, S100A13, UBE2I, DKK1, PRDX2, IL32, GALR3, MUC1, CXCL6, ANTKMT, ZBTB9, TMEM154, KLHL8, PPP1R13L, ARHGAP25, UBQLN2, MAGED1, TMEM52B, PRAF2, FBLIM1, NUS1, XK, TTR, QPCTL, PRC1, RRM1, CDIPT, HOXD4, CENPB, ANXA2R, NKX2-2, SAA1, OCEL1, COPRS, TEX36, ADGRF4, CDCP1, LEMD3, CALR3, GADD45GIP1, TACSTD2, CYSTM1, CLEC12B, IRF2BPL, FADS1, TPST2, ZNF768, LSM3, L1CAM, GOLGA8A, TMIE, RBP1, HCAR3, SPATA24, RAMP2, LCE1F, ACSM2A, ANKRD49, LRG1, CTAG1B, MAZ, PKN1, C8orf88, ERVFRD-1, ALB, ELK1, C6orf89, COL4A2, SMIM14, SLC2A3, ATP2B3, NEDD9, FOXE1, CDC42EP2, HLX, ACOT7, SHROOM2, SPINT1, HYAL2, FAM3A, IRF3, PDCD5, RUSC1, RPS6KA2, EPHX2, ADGRE2, EAF2, SLC6A17, TLNRD1, PAQR7, ST13, TENM2, TBL2, AKR1C3, EID2, AKR1C2, S100A16, CXorf49B, LCE2A, KRTAP5-3, PLBD1, FERD3L, CDKN2B, HNRNPAB, MZF1, PM20D2, EFNB1, PHOSPHO2-KLHL23, AP1S2, ESX1, HDGFL2, RAB6C, CTSF, TAL1, H3C2, POLR3C, HES6, VIP, RPL12, UGT1A10, CCER1, NRBF2, ZCCHC3, ONECUT3, HAP1, JAK2, ZNF544, DYNC2I2, AJM1, SPON2, CDKN2A, HS3ST3A1, SMIM7, TCEAL2, TGFB1I1, ZBTB25, CCHCR1, RHOV, SPATA20, CARNS1, KCNA7, CCDC24, ITGB3, MMP14, RASIP1, ABHD6, CDKN1C, TYW1, SETD1B, AGRN, FSTL3, PEPD, TAS2R1, GLRX3, TYW3, PDLIM7, CLCNKA, HSPB1, CLDN3, SOD3, MDK, ROGDI, MAGED2, SLIT1, DMAC1, SOWAHC, COL18A1, ABHD14A, GPR22, GAS2L1, CRH, PPP4C, MSRB3, EMC8, C1QA, WDR81, TREM1, RPP40, CAPZA1, PKIG, SLC25A23, NTN1, TSC22D4, TLCD4-RWDD3, RNASE10, ACO2, PEX19, MCEMP1, RPS17, TTLL1, ADH4, BHMT, RTL8C, CHML, LZTS3, MPV17L2, GDF15, PLXNC1, RIN1, STC1, CENPW, TAF3, C8G, C1QB, TMEM164, TPP2, HYI, TSPY10, IAH1, CEP85L, SLC24A5, MTFP1, DYNC2LI1, CD300E, RPE, IDUA, CSF3R, SECISBP2L, TGM1, TCAIM, SLC24A4, FFAR2, FCER1G, GCKR, COX4I2, BPIFB2, TFPT, SERPIND1, H2AC12, C1orf198, EIF2B4, ISLR, RRAS, CCDC80, AQP3, GPN2, IRF2BP1, ARPIN-AP3S2, LPCAT3, CPS1, GNAZ, H3C11, DOHH, AKIP1, ARFRP1, FGR, PCDHAC2, UBQLNL, YARS1, SOX12, PSMB5, ILRUN, NXNL1, SLC35F3, CNIH2, ERGIC3, FNDC4, MAFA, PRR23B, FXYD1, SLC9A9, TUBB6, EHD3, CRYZL1, TMUB1, GFM2, MLF2, NDUFB7, SIGMAR1, ZNF627, NBPF3, ARHGAP23, ADAM10, SPCS1, HEATR3, PCYT1B, BTG4, RHOD, CYP2C19, KEAP1, POLR2M, VSIG10, MARCKSL1, CACTIN, OXT, COQ8A, SPNS1, TMEM219, MICOS10-NBL1, AMIGO2, INSM1, MRPL41, TGIF2, FPR2, HIGD1A, CHID1, PSG6, MACROD1, CLDN23, ROM1, PPA1, CKMT1B, SOX17, CNN3, MARVELD2, TUFM, RRAGA, NMB, BCL9L, CYP51A1, C14orf180, NUDT22, TREML1, AKR1B10, EMILIN1, PACSIN3, ISCA2, CBLN2, CAVIN3, BLOC1S1, BRINP1, STARD10, ITGA4, NBEAL2, PLEKHJ1, ZNF267, GALNTL6, UXT, LRRC41, SHISA5, RABGEF1, LTC4S, NYX, JAGN1, TUSC1, UFSP1, ECH1, ISLR2, ELOB, YPEL4, PLCD3, ABHD11, FHL5, MRPS7, NOTCH3, CREB3L3, PRR30, WDR88, SAA2-SAA4, MAT1A, CSTA, AGPAT1, MAGEA11, GOLM1, RAB3D, FAM110B, ZNF428, ANGPTL4, ADRA2A, MYORG, OTUD3, BORCS6, HES4, LCE1E, GAPDH, CCDC120, PGP, KIF1C, CRLF1, AMH, PCOLCE, SPEM2, OR8U3, NHLH2, MLYCD, EMC6, PROS1, LIPC, GJB1, C1orf56, C1orf122, CD14, ATP6V1D, UGT1A8, CHRNA10, SCRT2, SIX6, IMPDH2, CISD3, ASIC2, UNC13D, INPP5D, CCT6A, HMG20B, FIS1, FAM241A, SIX5, PPP1R2, AIFM2, BMP2, DNAJC24, TRD, TMEM14A, PPP1R35, PLIN4, UBD, DBN1, CYRIB, PTTG1IP, HRH2, RIMBP3C, DPP6, TMEM129, REM1, ITGB6, SLC22A31, PPIC, ABI3, NT5C3B, IL17C, ABHD4, FLI1, SCAMP4, STON1-GTF2A1L, MED22, DPYSL3, EVA1B, MAGEF1, GIPR, FZD7, LCE3C, GBP2, SULT1C3, TAGLN, RUFY1, RILP, SPATA17, NHERF2, BEX3, SIPA1L2, FGF21, ZDHHC16, IQCB1, TCIM, TMEM176A, EMB, HSPB8, ECSIT, SNCA, PF4, RAD23B, MRPL24, ALYREF, NDUFAB1, COX20, JPH1, SLC33A2, CCDC7, QPRT, TAF10, GOLT1A, ARL2, PLBD2, UQCRQ, ITPRIPL2, PRRG3, SAA2, SLC25A6, KRT23, CPLANE2, SLC22A8, ESRP2, SPP1, TMEM141, CUTC, FGL2, ST7, VPS26A, BEX5, PHLDA1, RFK, VTI1B, RERG, DDT, PPP1R27, PIAS1, HMGCR, ASB16, BRWD3, NQO1, SCTR, PLEC, AP3S2, SCCPDH, TMEM200B, POU2AF3, OLFML3, DFFA, KCNK6, DNM3, ASS1, BCAR1, TCEAL1, GPR55, PPP1R3C, CSF2RB, HPS6, RSKR, EXOSC5, RIC1, BNIP3L, ISCU, FSCN1, SLC27A4, GPR25, MARK1, ARID3B, CLEC3B, MPIG6B, IRX5, LHFPL3, MAP7D1, GARIN5A, TPPP3, PCGF5, IGSF8, KCTD11, RPRML, MIXL1, MOCS2, UBL4A, UPK3B, TSPAN1, SCX, SEPTIN1, BCAS3, IL36R, PNCK, SCGB3A1, DHFR, STON2, ZNF747, PLP2, PPP1R37, UTP14C, SRSF9, NR1I2, ZMYND11, APBB2, XRCC3, DRAM2, CHRM1, METTL6, TRG, MXRA8, MFF, SLC25A51, RPL9, REX1BD, ZNF517, THY1, CIB3, TMEM61, MMP8, TSTD3P, CIB2, CD70, STUB1, TAX1BP3, MFSD1, GCA, NDUFB6, CLDN14, NDUFS3, MMP13, SERTM1, FAM216A, UCP2, UQCRC1, KRTAP5-1, ADAD2, SEPHS2, TNFRSF13C, RTP1, F8A2, GTF2B, DCLRE1A, GKN2, ADH1B, SLC67A1, UBALD1, TMEM198, PRKAR2B, EPS8L2, KDELR2, C11orf96, PLS3, HOMER3, SCLY, PGAM1, PCDHA4, RPL39L, FMO3, MIOX, ZNF283, BAG1, IGF1R, PTGFR, SNRPD1, SOX4, VCX3A, ITPRIP, LRRTM4, MRPL40, TCEAL3, RCN1, CD44, SELENOM, C12orf75, ARL16, HNRNPLL, CIMIP2C, HSPA2, MMP20, H3C12, TUBA1B, PNMA6A, HAX1, ASTN2, EFS, KRTAP2-3, NPFF, MRPL18, LDOC1, TPI1, GPT, UQCRHL, SYT4, GTF2A1L, RAB14, ADAM28, ZNF205, EPM2A, C1orf162, PTPRR, ACOT1, ADRB1, CTPS2, ZBTB45, PHKG1, FOXD4L3, C16orf86, TMEM208, H4C9, SLC35A4, CEP112, MROH2A, FGFBP3, WDR13, YIPF2, SOHLH1, GPX2, ALDOB, MRPS24, PDF, MXRA7, NUDC, GSTA1, OR2L13, TPD52L3, DAZ4, CFL1, PRDM1, FAM167B, MAF1, KLB, GPC4, CST3, C10orf95, ARMC5, TXN2, TMEM170B, MAP3K6, SULT1B1, CD48, ADAT3, FAR1, RBMX, S100A8, RECQL
